Paper: PMC7728722
Gene lists read by software from the paper's tables and supplementary files (Rummagene). Names were converted to human gene symbols, whatever the organism studied; row order is not kept.

Column: Data_Sheet_1.docx-1-Primers
Caption: classical XP-C with no associated neurologic or extracutaneous findings were included in this study (**Supplementary Table S1**)  Click here for additional data file
Genes (6): APEX1, LIG3, MUTYH, OGG1, XPC, XRCC1
